Paper: PMC10619591
Source: Rummagene, which extracts columns of genes from supplementary tables. Genes are given as human symbols even where the study used another organism, and not in the table's order.

Column: goi-2023-0088-0004-530104.nxml--Gene
Caption: according to the card value of 2-fold degree median, betweenness median, and closeness median (**Table 3**)  The degree, betweenness, and closeness of core targetsAKT1TP53VEGFAESR1STAT3EGFRMAPK3IL6HIF1AEGFCCND1MMP9PTGS2ERBB2PPARGMAPK1
Genes (16): AKT1, CCND1, EGF, EGFR, ERBB2, ESR1, HIF1A, IL6, MAPK1, MAPK3, MMP9, PPARG, PTGS2, STAT3, TP53, VEGFA
